Paper: PMC11034102
Source: Rummagene, which extracts columns of genes from supplementary tables. Genes are given as human symbols even where the study used another organism, and not in the table's order.

Column: 13104_2024_Article_6769.nxml-Table_3-Alt
Genes (6): C2 C3 C4A C5 C6 PSMD1

Column: 13104_2024_Article_6769.nxml-Table_4-Q; 13104_2024_Article_6769.nxml-Table_6-D; 13104_2024_Article_6769.nxml-Table_7-W; 13104_2024_Article_6769.nxml-Table_8-S; 13104_2024_Article_6769.nxml-Table_9-S; and 3 more
Genes (5): C2 C3 C4A C5 C6
